Paper: PMC9879779
Source: Rummagene, which extracts columns of genes from supplementary tables. Genes are given as human symbols even where the study used another organism, and not in the table's order.

Column: main.nxml--Gene
Caption: to five prognostic circRNAs (HSA_CIRCpedia_1497, HSA_CIRCpedia_12559, HSA_CIRCpedia_43640, HSA_CIRCpedia_43070, and HSA_CIRCpedia_21660) (details are shown in **Table 2**)  Details of 5 prognostic circRNAsKIF5BMNAT1RYKTIMMDC1VMP1
Genes (5): KIF5B, MNAT1, RYK, TIMMDC1, VMP1
